Gene lists read by software from the paper's tables and supplementary files (Rummagene). Names were converted to human gene symbols, whatever the organism studied; row order is not kept.

Genes (11): CD19, CD200, CD38, CD40, CD5, CD81, FCER2, MME, PTPRC, ROR1, SPN
Column: v1.xml-Table_3-Antibodies

Paper: PMC9946177
